Gene lists read by software from the paper's tables and supplementary files (Rummagene). Names were converted to human gene symbols, whatever the organism studied; row order is not kept.

Genes (9): CCNA2 CCND1 CDK1 CDK2 CDK4 CDKN1A E2F1 PCNA RB1
Column: main.nxml-Table_1-Name

Genes (90): AARS2 ABCD1 ACE AKT1 ALB ATM BMP15 BNC1 BRAF BRCA1 BRCA2 BRDT BRIP1 CDH1 CHEK2 CTNNB1 CYP17A1 CYP19A1 DIAPH2 DNAH1 EIF2B2 ERBB2 ERCC1 ERCC6 ESR1 ESR2 FANCM FAS FGFR2 FIGLA FMR1 FOXL2 FSHR GALT GDF9 HFM1 IGF1 IL10 IL6 INHA INS INSL6 JAK2 KRAS LARS2 LMNA MAP3K1 MCM8 MCM9 MRPS22 MSH2 MSH4 MSH5 MSH6 NBN NOBOX NR0B1 NR5A1 OPCML PALB2 PDGFRB PEX6 PGBD3 PIK3CA PMM2 PMS2 POF1B POLG POLR1C PREPL PRKN PTEN RAD51 RAD51C RAD51D RAD54L REN SGO2 SOHLH1 STAG3 SYCE1 TERT TNF TP53 TP63 TTN TWNK VEGFA WT1 XRCC2
Column: main.nxml-Table_4-Gene_Symbol

Paper: PMC12639398
